Paper: PMC10776601 (part 10 of 47)
Source: Rummagene, which extracts columns of genes from supplementary tables. Genes are given as human symbols even where the study used another organism, and not in the table's order.

Column: 41598_2024_51427_MOESM2_ESM.xlsx-4_shScrDMSO_Jensen_Enrichr-Unnamed_337
Caption: DMSO and shMfn1 TMZ cells, respectively, detected in three replicates per condition (Supplementary Dataset **S1**)  Supplementary Dataset S1
Genes (16): AP2B1, BUB3, DDX5, EIF4A1, EIF4H, HADH, MANF, PSAT1, PSMD12, PSMD13, PSPH, RAB14, RPS18, SNRPD2, SPTBN1, TAGLN2

Column: 41598_2024_51427_MOESM2_ESM.xlsx-4_shScrDMSO_Jensen_Enrichr-Unnamed_338
Caption: DMSO and shMfn1 TMZ cells, respectively, detected in three replicates per condition (Supplementary Dataset **S1**)  Supplementary Dataset S1
Genes (15): AIMP1, APP, COPA, CTSA, EIF3I, FBLN1, MARCKSL1, NCAM1, PPP2R1A, PSAT1, PSPH, RAB11A, RPS19, SH3GL1, TLN1

Column: 41598_2024_51427_MOESM2_ESM.xlsx-4_shScrDMSO_Jensen_Enrichr-Unnamed_339
Caption: DMSO and shMfn1 TMZ cells, respectively, detected in three replicates per condition (Supplementary Dataset **S1**)  Supplementary Dataset S1
Genes (15): DUT, EIF3I, EZR, FTH1, IMPDH2, MARCKSL1, NDRG1, NEDD4, PDIA3, RCC2, RPS18, RPS26, SH3GL1, SPARC, TSG101

Column: 41598_2024_51427_MOESM2_ESM.xlsx-4_shScrDMSO_Jensen_Enrichr-Unnamed_340
Caption: DMSO and shMfn1 TMZ cells, respectively, detected in three replicates per condition (Supplementary Dataset **S1**)  Supplementary Dataset S1
Genes (16): ANLN, DAG1, ECI1, GLOD4, HNRNPA2B1, IMPDH2, MANF, PDIA3, PFN1, PLD3, PPP2R1A, PSMD11, RBM8A, RRM2, TMOD3, TXNRD1

Column: 41598_2024_51427_MOESM2_ESM.xlsx-4_shScrDMSO_Jensen_Enrichr-Unnamed_341
Caption: DMSO and shMfn1 TMZ cells, respectively, detected in three replicates per condition (Supplementary Dataset **S1**)  Supplementary Dataset S1
Genes (16): AIMP1, CALML3, DNAJA2, FTH1, GLOD4, LAMB1, LAMB2, PDIA6, PSMD13, RBM8A, RPS28, SDC4, SDCBP, SNRPD3, TCEA1, TMOD3

Column: 41598_2024_51427_MOESM2_ESM.xlsx-4_shScrDMSO_Jensen_Enrichr-Unnamed_342
Caption: DMSO and shMfn1 TMZ cells, respectively, detected in three replicates per condition (Supplementary Dataset **S1**)  Supplementary Dataset S1
Genes (16): ATP6V1E1, DAG1, DNAJA2, DPP7, EIF3H, HDGF, HNRNPAB, PDIA4, PDIA6, PLD3, POFUT4, PSMD13, RAET1E, RPS26, TXNL1, UBE2L3

Column: 41598_2024_51427_MOESM2_ESM.xlsx-4_shScrDMSO_Jensen_Enrichr-Unnamed_343
Caption: DMSO and shMfn1 TMZ cells, respectively, detected in three replicates per condition (Supplementary Dataset **S1**)  Supplementary Dataset S1
Genes (15): ANLN, EIF3H, LAMB1, MAN2A1, PDIA4, PROCR, PTGDS, PVR, RPL27A, SDCBP, SNRPD3, SOD1, STUB1, TWF1, TXNDC17

Column: 41598_2024_51427_MOESM2_ESM.xlsx-4_shScrDMSO_Jensen_Enrichr-Unnamed_344
Caption: DMSO and shMfn1 TMZ cells, respectively, detected in three replicates per condition (Supplementary Dataset **S1**)  Supplementary Dataset S1
Genes (16): ADAM17, ATP6V1E1, ATP6V1H, CALU, DPP7, EFTUD2, EIF3E, LGALS3, MARCKS, PROCR, RPS11, RPS28, STUB1, TPD52L2, TXN, UAP1L1

Column: 41598_2024_51427_MOESM2_ESM.xlsx-4_shScrDMSO_Jensen_Enrichr-Unnamed_345
Caption: DMSO and shMfn1 TMZ cells, respectively, detected in three replicates per condition (Supplementary Dataset **S1**)  Supplementary Dataset S1
Genes (16): ADAM17, ATP6V1H, B2M, DNAJB11, EIF3E, EIF3L, HSPA8, KHSRP, MAN2A1, P4HB, PTGDS, RAET1E, RPS14, SNX3, SOD1, SPATS2L

Column: 41598_2024_51427_MOESM2_ESM.xlsx-4_shScrDMSO_Jensen_Enrichr-Unnamed_346
Caption: DMSO and shMfn1 TMZ cells, respectively, detected in three replicates per condition (Supplementary Dataset **S1**)  Supplementary Dataset S1
Genes (15): DNAJB11, GALNS, GLB1, GRB2, HSPA9, KIF5B, LGALS1, P4HB, PPIB, RPL27A, RPS10, RPS11, SNX1, TPT1, UBE2I

Column: 41598_2024_51427_MOESM2_ESM.xlsx-4_shScrDMSO_Jensen_Enrichr-Unnamed_347
Caption: DMSO and shMfn1 TMZ cells, respectively, detected in three replicates per condition (Supplementary Dataset **S1**)  Supplementary Dataset S1
Genes (15): B2M, CALU, CBX3, DNAJA1, EIF3I, FAM3C, FDPS, PFKP, PPIB, PPID, RPS13, RPS16, RPS20, SYNGR2, TPT1

Column: 41598_2024_51427_MOESM2_ESM.xlsx-4_shScrDMSO_Jensen_Enrichr-Unnamed_348
Caption: DMSO and shMfn1 TMZ cells, respectively, detected in three replicates per condition (Supplementary Dataset **S1**)  Supplementary Dataset S1
Genes (15): ARSA, ATP6V1A, CBX3, EIF3B, GLOD4, HADH, MARCKS, NONO, PFKP, PPID, RPS10, RPS24, SNRPD2, SNX2, SPATS2L

Column: 41598_2024_51427_MOESM2_ESM.xlsx-4_shScrDMSO_Jensen_Enrichr-Unnamed_349
Caption: DMSO and shMfn1 TMZ cells, respectively, detected in three replicates per condition (Supplementary Dataset **S1**)  Supplementary Dataset S1
Genes (15): ATP6V1A, CBX1, DDX6, DNAJA2, EIF3B, EIF4A1, GRB2, HSPA4, ITM2B, PDIA3, RACGAP1, RPS13, RPS19, ST6GAL1, XPNPEP1

Column: 41598_2024_51427_MOESM2_ESM.xlsx-4_shScrDMSO_Jensen_Enrichr-Unnamed_350
Caption: DMSO and shMfn1 TMZ cells, respectively, detected in three replicates per condition (Supplementary Dataset **S1**)  Supplementary Dataset S1
Genes (15): APP, ARSA, ATP6V1G1, DDX6, EIF4A1, GLB1, HSPA2, IDI1, NONO, RPS18, RPS20, RPS23, STUB1, TMOD3, TSPAN9

Column: 41598_2024_51427_MOESM2_ESM.xlsx-4_shScrDMSO_Jensen_Enrichr-Unnamed_351
Caption: DMSO and shMfn1 TMZ cells, respectively, detected in three replicates per condition (Supplementary Dataset **S1**)  Supplementary Dataset S1
Genes (15): ACTN1, APLP2, APP, ECM1, EIF2S2, GALM, IDH2, IDI1, PCBP1, PPP2R1A, PSAT1, RPS24, SPARC, ST6GAL1, VCP

Column: 41598_2024_51427_MOESM2_ESM.xlsx-4_shScrDMSO_Jensen_Enrichr-Unnamed_352
Caption: DMSO and shMfn1 TMZ cells, respectively, detected in three replicates per condition (Supplementary Dataset **S1**)  Supplementary Dataset S1
Genes (15): ADAM10, ATP6V1G1, BROX, CBX1, DAZAP1, ECI1, EIF2S1, EIF3I, FTH1, ITM2B, P4HB, PCBP2, PSMD12, SPARC, VCP

Column: 41598_2024_51427_MOESM2_ESM.xlsx-4_shScrDMSO_Jensen_Enrichr-Unnamed_353
Caption: DMSO and shMfn1 TMZ cells, respectively, detected in three replicates per condition (Supplementary Dataset **S1**)  Supplementary Dataset S1
Genes (15): ACTN1, ASL, CALML3, CLIC4, COPA, DAG1, ECI1, IGF2R, IMPDH2, KRT8, PCOLCE, PSMD12, RPS23, SCLY, TBCA

Column: 41598_2024_51427_MOESM2_ESM.xlsx-4_shScrDMSO_Jensen_Enrichr-Unnamed_354
Caption: DMSO and shMfn1 TMZ cells, respectively, detected in three replicates per condition (Supplementary Dataset **S1**)  Supplementary Dataset S1
Genes (15): BROX, CALML3, COPA, ECM1, EIF2S2, GLOD4, GNB2, MAP4, PDIA6, PTPRS, SNRPD3, SSBP1, TALDO1, TSG101, UBE2L3

Column: 41598_2024_51427_MOESM2_ESM.xlsx-4_shScrDMSO_Jensen_Enrichr-Unnamed_355
Caption: DMSO and shMfn1 TMZ cells, respectively, detected in three replicates per condition (Supplementary Dataset **S1**)  Supplementary Dataset S1
Genes (15): ATP6V1E1, COL5A3, DAZAP1, DNAJA2, EIF3A, IFI30, IGF2R, KRT8, MOGS, OLA1, PDIA4, PSMD13, SPTBN1, TSG101, TXNDC17

Column: 41598_2024_51427_MOESM2_ESM.xlsx-4_shScrDMSO_Jensen_Enrichr-Unnamed_356
Caption: DMSO and shMfn1 TMZ cells, respectively, detected in three replicates per condition (Supplementary Dataset **S1**)  Supplementary Dataset S1
Genes (15): AKR1B1, CAPRIN1, CLIC4, CTSA, EIF3B, EIF3G, FBLN1, GNAS, LGALS3, MIF, PROCR, PSMD13, PTGDS, TALDO1, UBE2L3

Column: 41598_2024_51427_MOESM2_ESM.xlsx-4_shScrDMSO_Jensen_Enrichr-Unnamed_357
Caption: DMSO and shMfn1 TMZ cells, respectively, detected in three replicates per condition (Supplementary Dataset **S1**)  Supplementary Dataset S1
Genes (15): ACTN4, CHMP2A, CYCS, EIF3H, FBLN1, GNB1, IDE, MOGS, NDRG1, PSPC1, PTPRS, RCC2, RPS11, RPS14, TXNDC17

Column: 41598_2024_51427_MOESM2_ESM.xlsx-4_shScrDMSO_Jensen_Enrichr-Unnamed_358
Caption: DMSO and shMfn1 TMZ cells, respectively, detected in three replicates per condition (Supplementary Dataset **S1**)  Supplementary Dataset S1
Genes (15): AZGP1, B2M, CYCS, DNAJB11, LGALS1, LGALS3, MANF, MIF, NDRG1, OLA1, PLD3, STUB1, SYNCRIP, UBA1, UBE2N

Column: 41598_2024_51427_MOESM2_ESM.xlsx-4_shScrDMSO_Jensen_Enrichr-Unnamed_359
Caption: DMSO and shMfn1 TMZ cells, respectively, detected in three replicates per condition (Supplementary Dataset **S1**)  Supplementary Dataset S1
Genes (15): ACTN4, AIMP1, AKR1B1, EIF3E, FBLN5, GNAS, HINT1, MAN2B1, MYADM, PLD3, RPS10, RPS14, RPS16, TWSG1, UBA1

Column: 41598_2024_51427_MOESM2_ESM.xlsx-4_shScrDMSO_Jensen_Enrichr-Unnamed_360
Caption: DMSO and shMfn1 TMZ cells, respectively, detected in three replicates per condition (Supplementary Dataset **S1**)  Supplementary Dataset S1
Genes (15): AZGP1, BLMH, BTD, CHMP2A, CMPK1, EIF3A, FBLN5, IDE, LGALS1, MAN2B1, NUDCD2, RPS13, RPS26, SDCBP, SNRPD2

Column: 41598_2024_51427_MOESM2_ESM.xlsx-4_shScrDMSO_Jensen_Enrichr-Unnamed_361
Caption: DMSO and shMfn1 TMZ cells, respectively, detected in three replicates per condition (Supplementary Dataset **S1**)  Supplementary Dataset S1
Genes (15): ANLN, ARSA, BLMH, CX3CL1, CYCS, DPP7, PPA1, PPIB, RPS16, RPS19, SDCBP, TPT1, TWSG1, UBE2K, XPO1

Column: 41598_2024_51427_MOESM2_ESM.xlsx-4_shScrDMSO_Jensen_Enrichr-Unnamed_362
Caption: DMSO and shMfn1 TMZ cells, respectively, detected in three replicates per condition (Supplementary Dataset **S1**)  Supplementary Dataset S1
Genes (13): BTD, CDC37, COPE, DPP7, MAN2A1, PFKP, PPID, ROBO1, RPS18, RPS28, SDF4, SNRPD2, ST6GAL1

Column: 41598_2024_51427_MOESM2_ESM.xlsx-4_shScrDMSO_Jensen_Enrichr-Unnamed_363
Caption: DMSO and shMfn1 TMZ cells, respectively, detected in three replicates per condition (Supplementary Dataset **S1**)  Supplementary Dataset S1
Genes (14): ATP6V1A, ATP6V1G1, EIF3B, GALK1, MAN2A1, PHGDH, PPA1, PPP2R1A, RAET1E, RPS19, SYNCRIP, TAGLN2, UAP1L1, YWHAE

Column: 41598_2024_51427_MOESM2_ESM.xlsx-4_shScrDMSO_Jensen_Enrichr-Unnamed_364
Caption: DMSO and shMfn1 TMZ cells, respectively, detected in three replicates per condition (Supplementary Dataset **S1**)  Supplementary Dataset S1
Genes (13): ACTN1, ATP6V1H, CDC37, DDX3X, DDX6, FTH1, HINT1, LGALS3BP, QSOX1, RPL27A, RPS18, TLN1, UAP1L1

Column: 41598_2024_51427_MOESM2_ESM.xlsx-4_shScrDMSO_Jensen_Enrichr-Unnamed_365
Caption: DMSO and shMfn1 TMZ cells, respectively, detected in three replicates per condition (Supplementary Dataset **S1**)  Supplementary Dataset S1
Genes (13): ATP6V1H, B4GALT3, BROX, CALU, DAG1, EZR, IDI1, NUDCD2, PPP2R1A, RAC1, TAGLN2, YARS1, YWHAB

Column: 41598_2024_51427_MOESM2_ESM.xlsx-4_shScrDMSO_Jensen_Enrichr-Unnamed_366
Caption: DMSO and shMfn1 TMZ cells, respectively, detected in three replicates per condition (Supplementary Dataset **S1**)  Supplementary Dataset S1
Genes (13): AP1B1, ATP6V0D1, FTH1, HMGB2, HSPA9, PRKCSH, SNRPD3, SPATS2L, SPTAN1, TLN1, VCP, XPO1, YARS1

Column: 41598_2024_51427_MOESM2_ESM.xlsx-4_shScrDMSO_Jensen_Enrichr-Unnamed_367
Caption: DMSO and shMfn1 TMZ cells, respectively, detected in three replicates per condition (Supplementary Dataset **S1**)  Supplementary Dataset S1
Genes (12): ATP6V1E1, CTSB, DAG1, DDX5, EZR, FDPS, GRB2, HSPA9, KRT8, LAMC1, PFN1, SDF4

Column: 41598_2024_51427_MOESM2_ESM.xlsx-4_shScrDMSO_Jensen_Enrichr-Unnamed_368
Caption: DMSO and shMfn1 TMZ cells, respectively, detected in three replicates per condition (Supplementary Dataset **S1**)  Supplementary Dataset S1
Genes (12): ATP6V0D1, CAP1, CUTA, FDPS, PHGDH, PSMD12, PTGDS, RPS20, SNRPD3, TALDO1, UBE2I, YBX1

Column: 41598_2024_51427_MOESM2_ESM.xlsx-4_shScrDMSO_Jensen_Enrichr-Unnamed_369
Caption: DMSO and shMfn1 TMZ cells, respectively, detected in three replicates per condition (Supplementary Dataset **S1**)  Supplementary Dataset S1
Genes (12): ATP6V1E1, CALM1, CCT3, COPA, ELAVL1, HSPA4, IGSF8, MOGS, PFN1, QSOX1, RPS11, UBE2I

Column: 41598_2024_51427_MOESM2_ESM.xlsx-4_shScrDMSO_Jensen_Enrichr-Unnamed_370
Caption: DMSO and shMfn1 TMZ cells, respectively, detected in three replicates per condition (Supplementary Dataset **S1**)  Supplementary Dataset S1
Genes (13): CCT2, CUTA, HSPA4, IDH2, LMNB1, MIF, PTGDS, RAC1, RPS24, RPS4X, SDC4, SIL1, TSG101

Column: 41598_2024_51427_MOESM2_ESM.xlsx-4_shScrDMSO_Jensen_Enrichr-Unnamed_371
Caption: DMSO and shMfn1 TMZ cells, respectively, detected in three replicates per condition (Supplementary Dataset **S1**)  Supplementary Dataset S1
Genes (13): ACTN4, B2M, CBX1, CDV3, IDH2, IGSF8, ITM2B, POFUT4, RBM3, RBM8A, RPS11, SPTAN1, YWHAQ

Column: 41598_2024_51427_MOESM2_ESM.xlsx-4_shScrDMSO_Jensen_Enrichr-Unnamed_372
Caption: DMSO and shMfn1 TMZ cells, respectively, detected in three replicates per condition (Supplementary Dataset **S1**)  Supplementary Dataset S1
Genes (13): ATP6AP1, AZGP1, CA6, CBX1, CTSB, DBNL, MSN, PSMD13, RPS10, RPS23, SDC4, SIL1, TXN

Column: 41598_2024_51427_MOESM2_ESM.xlsx-4_shScrDMSO_Jensen_Enrichr-Unnamed_373
Caption: DMSO and shMfn1 TMZ cells, respectively, detected in three replicates per condition (Supplementary Dataset **S1**)  Supplementary Dataset S1
Genes (14): AKR1A1, B2M, CAP1, ECM1, FBLN1, GGH, GUSB, MSN, MYL12A, POFUT4, RPS13, RPS3A, TWSG1, YWHAG

Column: 41598_2024_51427_MOESM2_ESM.xlsx-4_shScrDMSO_Jensen_Enrichr-Unnamed_374
Caption: DMSO and shMfn1 TMZ cells, respectively, detected in three replicates per condition (Supplementary Dataset **S1**)  Supplementary Dataset S1
Genes (14): BTD, CCT3, DAZAP1, EIF2A, EIF2S2, GGH, KIF23, NDRG1, RPS10, SFPQ, SNX3, TXN, YWHAG, YWHAH

Column: 41598_2024_51427_MOESM2_ESM.xlsx-4_shScrDMSO_Jensen_Enrichr-Unnamed_375
Caption: DMSO and shMfn1 TMZ cells, respectively, detected in three replicates per condition (Supplementary Dataset **S1**)  Supplementary Dataset S1
Genes (14): ARSA, ATP6AP1, CACYBP, CCT2, CLIC4, EEF1D, EIF2S1, EIF2S2, MYL12A, PLD3, PPA1, RPS13, SYNGR2, YWHAH

Column: 41598_2024_51427_MOESM2_ESM.xlsx-4_shScrDMSO_Jensen_Enrichr-Unnamed_376
Caption: DMSO and shMfn1 TMZ cells, respectively, detected in three replicates per condition (Supplementary Dataset **S1**)  Supplementary Dataset S1
Genes (13): ATP6V1B2, CDC37, CDV3, EIF2A, EIF2S1, GLRX3, IGF2R, PTPRS, SDCBP, SNX2, SNX3, ST6GAL1, UCHL3

Column: 41598_2024_51427_MOESM2_ESM.xlsx-4_shScrDMSO_Jensen_Enrichr-Unnamed_377
Caption: DMSO and shMfn1 TMZ cells, respectively, detected in three replicates per condition (Supplementary Dataset **S1**)  Supplementary Dataset S1
Genes (13): ARSA, ATP6V1G1, CANX, CAPRIN1, CTSZ, DBNL, DPP7, GLRX5, H3C1, IGF2R, MYH9, SYNGR2, TAGLN2

Column: 41598_2024_51427_MOESM2_ESM.xlsx-4_shScrDMSO_Jensen_Enrichr-Unnamed_378
Caption: DMSO and shMfn1 TMZ cells, respectively, detected in three replicates per condition (Supplementary Dataset **S1**)  Supplementary Dataset S1
Genes (13): ACTN1, AKR1A1, ATP6AP2, CAPRIN1, CHMP3, GNAS, MAN2A1, OLA1, RACGAP1, SNX2, ST6GAL1, TLN1, UFC1

Column: 41598_2024_51427_MOESM2_ESM.xlsx-4_shScrDMSO_Jensen_Enrichr-Unnamed_379
Caption: DMSO and shMfn1 TMZ cells, respectively, detected in three replicates per condition (Supplementary Dataset **S1**)  Supplementary Dataset S1
Genes (13): AKR1B1, ATP6V1G1, BROX, CHMP2A, EZR, GNAS, H3C1, KIF23, PCBP1, PFDN2, RPS3A, STRAP, UAP1L1

Column: 41598_2024_51427_MOESM2_ESM.xlsx-4_shScrDMSO_Jensen_Enrichr-Unnamed_380
Caption: DMSO and shMfn1 TMZ cells, respectively, detected in three replicates per condition (Supplementary Dataset **S1**)  Supplementary Dataset S1
Genes (13): ACTN1, AP2A1, ATP6V0D1, ATP6V1H, CACYBP, CHMP2A, CYCS, KRT8, NEU1, RACGAP1, SFPQ, TAX1BP3, USP14

Column: 41598_2024_51427_MOESM2_ESM.xlsx-4_shScrDMSO_Jensen_Enrichr-Unnamed_381
Caption: DMSO and shMfn1 TMZ cells, respectively, detected in three replicates per condition (Supplementary Dataset **S1**)  Supplementary Dataset S1
Genes (13): ALDOC, BROX, CYCS, DCT, DCTN2, HSPA9, IDE, PCBP1, PCBP2, PFN1, TALDO1, UBA1, UCHL3

Column: 41598_2024_51427_MOESM2_ESM.xlsx-4_shScrDMSO_Jensen_Enrichr-Unnamed_382
Caption: DMSO and shMfn1 TMZ cells, respectively, detected in three replicates per condition (Supplementary Dataset **S1**)  Supplementary Dataset S1
Genes (13): APOD, ATF6B, CANX, CD47, CUTA, CX3CL1, EEF1D, FDPS, KRT8, MAN2B1, MOGS, NEU1, UBA1

Column: 41598_2024_51427_MOESM2_ESM.xlsx-4_shScrDMSO_Jensen_Enrichr-Unnamed_383
Caption: DMSO and shMfn1 TMZ cells, respectively, detected in three replicates per condition (Supplementary Dataset **S1**)  Supplementary Dataset S1
Genes (14): ASL, ATP1A2, ATP6V1B2, BLMH, CBX3, IGSF8, MAN2B1, MIF, MYH9, PABPC1, PCBP2, ROBO1, TALDO1, UFC1

Column: 41598_2024_51427_MOESM2_ESM.xlsx-4_shScrDMSO_Jensen_Enrichr-Unnamed_384
Caption: DMSO and shMfn1 TMZ cells, respectively, detected in three replicates per condition (Supplementary Dataset **S1**)  Supplementary Dataset S1
Genes (13): ACTN4, APOD, APOE, ATP1A1, BLMH, HSPA4, MFGE8, MOGS, PFDN2, SDC4, STRAP, SYNCRIP, UBE2K

Column: 41598_2024_51427_MOESM2_ESM.xlsx-4_shScrDMSO_Jensen_Enrichr-Unnamed_385
Caption: DMSO and shMfn1 TMZ cells, respectively, detected in three replicates per condition (Supplementary Dataset **S1**)  Supplementary Dataset S1
Genes (13): ALDOA, ASL, AZGP1, COPE, HINT1, MAP4, MIF, NONO, OTUB1, POFUT4, TAX1BP3, THBS1, UBE2K

Column: 41598_2024_51427_MOESM2_ESM.xlsx-4_shScrDMSO_Jensen_Enrichr-Unnamed_386
Caption: DMSO and shMfn1 TMZ cells, respectively, detected in three replicates per condition (Supplementary Dataset **S1**)  Supplementary Dataset S1
Genes (13): ACTN4, ALDOC, APOE, ARSB, COPE, GALK1, HSPD1, IDH2, MAPRE1, NUDCD2, PDXK, TWSG1, TXN

Column: 41598_2024_51427_MOESM2_ESM.xlsx-4_shScrDMSO_Jensen_Enrichr-Unnamed_387
Caption: DMSO and shMfn1 TMZ cells, respectively, detected in three replicates per condition (Supplementary Dataset **S1**)  Supplementary Dataset S1
Genes (14): AZGP1, BTD, CAND1, CBX1, CD44, CD47, DCTN2, GALK1, MAP4, MYL12A, SLC3A2, SPTBN1, XPO1, YWHAE

Column: 41598_2024_51427_MOESM2_ESM.xlsx-4_shScrDMSO_Jensen_Enrichr-Unnamed_388
Caption: DMSO and shMfn1 TMZ cells, respectively, detected in three replicates per condition (Supplementary Dataset **S1**)  Supplementary Dataset S1
Genes (14): ARSB, B4GALT3, CTSA, HSPD1, MAT2A, PABPC1, PPA1, SDF4, SLC3A2, SNX3, STX12, TBCA, TWSG1, YWHAE

Column: 41598_2024_51427_MOESM2_ESM.xlsx-4_shScrDMSO_Jensen_Enrichr-Unnamed_389
Caption: DMSO and shMfn1 TMZ cells, respectively, detected in three replicates per condition (Supplementary Dataset **S1**)  Supplementary Dataset S1
Genes (14): B4GALT3, BTD, BUB3, CAND1, CDC37, CSTB, EIF2S2, HSPD1, MFGE8, PHGDH, PRKCSH, SPTBN1, SYNGR1, VAT1

Column: 41598_2024_51427_MOESM2_ESM.xlsx-4_shScrDMSO_Jensen_Enrichr-Unnamed_390
Caption: DMSO and shMfn1 TMZ cells, respectively, detected in three replicates per condition (Supplementary Dataset **S1**)  Supplementary Dataset S1
Genes (14): ALDOA, CAND1, CD109, CTSA, GNG12, IGF2R, KARS1, MAT2A, PCNA, PRKCSH, QSOX1, SNCA, SYNGR2, YWHAB

Column: 41598_2024_51427_MOESM2_ESM.xlsx-4_shScrDMSO_Jensen_Enrichr-Unnamed_391
Caption: DMSO and shMfn1 TMZ cells, respectively, detected in three replicates per condition (Supplementary Dataset **S1**)  Supplementary Dataset S1
Genes (14): AHCY, GNAS, LAMC1, MAPRE1, MAT2A, OXCT1, PPA1, RAC1, RPS26, RRM2, SNX2, TAGLN2, VAT1, YWHAB

Column: 41598_2024_51427_MOESM2_ESM.xlsx-4_shScrDMSO_Jensen_Enrichr-Unnamed_392
Caption: DMSO and shMfn1 TMZ cells, respectively, detected in three replicates per condition (Supplementary Dataset **S1**)  Supplementary Dataset S1
Genes (14): CCT6A, CD44, CDC37, CHMP2A, CRIP2, GNG12, H3C1, LAMB2, LAMC1, MAN1C1, OXCT1, SPTAN1, TLN1, YBX1

Column: 41598_2024_51427_MOESM2_ESM.xlsx-4_shScrDMSO_Jensen_Enrichr-Unnamed_393
Caption: DMSO and shMfn1 TMZ cells, respectively, detected in three replicates per condition (Supplementary Dataset **S1**)  Supplementary Dataset S1
Genes (13): BPNT1, CD109, CST6, CTSB, CYCS, ELAVL1, EZR, LAMB1, RACGAP1, RPS26, STX12, TF, YBX1

Column: 41598_2024_51427_MOESM2_ESM.xlsx-4_shScrDMSO_Jensen_Enrichr-Unnamed_394
Caption: DMSO and shMfn1 TMZ cells, respectively, detected in three replicates per condition (Supplementary Dataset **S1**)  Supplementary Dataset S1
Genes (13): ATP6V0D1, BUB3, CAP1, CCT6A, CSTB, ELAVL1, GNAI2, H4C1, LASP1, PCBP1, SOD1, TAGLN2, UBA1

Column: 41598_2024_51427_MOESM2_ESM.xlsx-4_shScrDMSO_Jensen_Enrichr-Unnamed_395
Caption: DMSO and shMfn1 TMZ cells, respectively, detected in three replicates per condition (Supplementary Dataset **S1**)  Supplementary Dataset S1
Genes (14): CCT3, LAMB1, LAMB2, LASP1, MAN2B1, NEU1, PCNA, PFN1, PURB, RAN, RPS28, TF, TLN1, YWHAG

Column: 41598_2024_51427_MOESM2_ESM.xlsx-4_shScrDMSO_Jensen_Enrichr-Unnamed_396
Caption: DMSO and shMfn1 TMZ cells, respectively, detected in three replicates per condition (Supplementary Dataset **S1**)  Supplementary Dataset S1
Genes (13): AHCY, ATP6AP1, BLMH, CCT2, CST3, CUTA, EZR, GRB2, H4C1, LAMB1, NAP1L1, PCBP2, YWHAG

Column: 41598_2024_51427_MOESM2_ESM.xlsx-4_shScrDMSO_Jensen_Enrichr-Unnamed_397
Caption: DMSO and shMfn1 TMZ cells, respectively, detected in three replicates per condition (Supplementary Dataset **S1**)  Supplementary Dataset S1
Genes (12): APOD, ATP6AP1, ATP6V0D1, CDV3, CRIP2, GLRX3, IGSF8, LMNA, RPS20, RPS28, SOD1, UBE2K

Column: 41598_2024_51427_MOESM2_ESM.xlsx-4_shScrDMSO_Jensen_Enrichr-Unnamed_398
Caption: DMSO and shMfn1 TMZ cells, respectively, detected in three replicates per condition (Supplementary Dataset **S1**)  Supplementary Dataset S1
Genes (12): ASL, CALR, CCT8, COPE, CST6, GLB1, GLRX3, GLRX5, GRB2, MANBA, PFN1, SDC4

Column: 41598_2024_51427_MOESM2_ESM.xlsx-4_shScrDMSO_Jensen_Enrichr-Unnamed_399
Caption: DMSO and shMfn1 TMZ cells, respectively, detected in three replicates per condition (Supplementary Dataset **S1**)  Supplementary Dataset S1
Genes (12): ANP32B, APOE, ATP6AP2, CUTA, DBNL, GALK1, GALM, GLRX5, GNAI2, MGAT2, POFUT4, RPS20

Column: 41598_2024_51427_MOESM2_ESM.xlsx-4_shScrDMSO_Jensen_Enrichr-Unnamed_400
Caption: DMSO and shMfn1 TMZ cells, respectively, detected in three replicates per condition (Supplementary Dataset **S1**)  Supplementary Dataset S1
Genes (13): AKR1A1, ATP6AP2, CALM1, CALR, CCT7, IGSF8, LGALS3BP, MAP4, PURB, RPS3A, SCLY, STC1, VIM

Column: 41598_2024_51427_MOESM2_ESM.xlsx-4_shScrDMSO_Jensen_Enrichr-Unnamed_401
Caption: DMSO and shMfn1 TMZ cells, respectively, detected in three replicates per condition (Supplementary Dataset **S1**)  Supplementary Dataset S1
Genes (13): ANP32B, ARSB, B4GALT3, CST3, GPC6, ITM2B, KIF23, RPS3A, SCLY, SDC4, SFPQ, SSBP1, TXN

Column: 41598_2024_51427_MOESM2_ESM.xlsx-4_shScrDMSO_Jensen_Enrichr-Unnamed_402
Caption: DMSO and shMfn1 TMZ cells, respectively, detected in three replicates per condition (Supplementary Dataset **S1**)  Supplementary Dataset S1
Genes (12): CACYBP, CALM1, DCPS, ECM1, EEF1D, LMNA, MYL12A, POFUT4, PRKCSH, SFPQ, SPTBN1, SSBP1

Column: 41598_2024_51427_MOESM2_ESM.xlsx-4_shScrDMSO_Jensen_Enrichr-Unnamed_403
Caption: DMSO and shMfn1 TMZ cells, respectively, detected in three replicates per condition (Supplementary Dataset **S1**)  Supplementary Dataset S1
Genes (11): CCT5, CCT8, CLIC4, CTSA, EEF1D, ITM2B, LAMC1, MYH9, SNX3, STC1, UCHL3

Column: 41598_2024_51427_MOESM2_ESM.xlsx-4_shScrDMSO_Jensen_Enrichr-Unnamed_404
Caption: DMSO and shMfn1 TMZ cells, respectively, detected in three replicates per condition (Supplementary Dataset **S1**)  Supplementary Dataset S1
Genes (11): CANX, CCT4, ECM1, MGAT2, MYH9, PFDN2, PTPRS, SYNGR2, TXN, VAT1, YBX1

Column: 41598_2024_51427_MOESM2_ESM.xlsx-4_shScrDMSO_Jensen_Enrichr-Unnamed_405
Caption: DMSO and shMfn1 TMZ cells, respectively, detected in three replicates per condition (Supplementary Dataset **S1**)  Supplementary Dataset S1
Genes (11): CCT7, CLIC4, CTSZ, DYNC1H1, ELAVL1, GNG12, MYL12A, PFDN2, SNX2, THOP1, UFC1

Column: 41598_2024_51427_MOESM2_ESM.xlsx-4_shScrDMSO_Jensen_Enrichr-Unnamed_406
Caption: DMSO and shMfn1 TMZ cells, respectively, detected in three replicates per condition (Supplementary Dataset **S1**)  Supplementary Dataset S1
Genes (11): GDI2, GPC6, H3C1, LMNB1, NPM1, OTUB1, PTPRS, SNX3, STRAP, THOP1, TYR

Column: 41598_2024_51427_MOESM2_ESM.xlsx-4_shScrDMSO_Jensen_Enrichr-Unnamed_407
Caption: DMSO and shMfn1 TMZ cells, respectively, detected in three replicates per condition (Supplementary Dataset **S1**)  Supplementary Dataset S1
Genes (11): AIMP1, CTSZ, DCPS, OLA1, OTUB1, RACGAP1, RBM3, SORT1, SYNGR2, TAX1BP3, USP14

Column: 41598_2024_51427_MOESM2_ESM.xlsx-4_shScrDMSO_Jensen_Enrichr-Unnamed_408
Caption: DMSO and shMfn1 TMZ cells, respectively, detected in three replicates per condition (Supplementary Dataset **S1**)  Supplementary Dataset S1
Genes (11): AKR1B1, ALDOC, CA6, CCT5, GDI2, PCBP1, PDXK, RAB11A, RPS26, SNX2, USP14

Column: 41598_2024_51427_MOESM2_ESM.xlsx-4_shScrDMSO_Jensen_Enrichr-Unnamed_409
Caption: DMSO and shMfn1 TMZ cells, respectively, detected in three replicates per condition (Supplementary Dataset **S1**)  Supplementary Dataset S1
Genes (11): CCT4, CCT6A, CD47, DCTN2, GUSB, H3C1, NEDD4, NEU1, OLA1, PDXK, PEPD

Column: 41598_2024_51427_MOESM2_ESM.xlsx-4_shScrDMSO_Jensen_Enrichr-Unnamed_410
Caption: DMSO and shMfn1 TMZ cells, respectively, detected in three replicates per condition (Supplementary Dataset **S1**)  Supplementary Dataset S1
Genes (11): ACTR1A, AKR1B1, DCTN2, DYNC1H1, HNRNPA2B1, LAMA4, PABPC1, PCBP2, RACGAP1, TF, YWHAG

Column: 41598_2024_51427_MOESM2_ESM.xlsx-4_shScrDMSO_Jensen_Enrichr-Unnamed_411
Caption: DMSO and shMfn1 TMZ cells, respectively, detected in three replicates per condition (Supplementary Dataset **S1**)  Supplementary Dataset S1
Genes (11): APOD, CRMP1, H4C1, HINT1, LAMA4, MFGE8, NPM1, PCBP1, PEPD, TCEA1, YWHAH

Column: 41598_2024_51427_MOESM2_ESM.xlsx-4_shScrDMSO_Jensen_Enrichr-Unnamed_412
Caption: DMSO and shMfn1 TMZ cells, respectively, detected in three replicates per condition (Supplementary Dataset **S1**)  Supplementary Dataset S1
Genes (11): ACTR1A, ACTR1B, ALDOA, ASL, ATP6AP1, CRMP1, HDGF, NEU1, RPS28, SLC3A2, SORT1

Column: 41598_2024_51427_MOESM2_ESM.xlsx-4_shScrDMSO_Jensen_Enrichr-Unnamed_413
Caption: DMSO and shMfn1 TMZ cells, respectively, detected in three replicates per condition (Supplementary Dataset **S1**)  Supplementary Dataset S1
Genes (11): APOE, CALU, CD81, GLRX3, HINT1, HSPD1, MAPRE1, NUDCD2, PCBP2, RAB11A, SLC3A2

Column: 41598_2024_51427_MOESM2_ESM.xlsx-4_shScrDMSO_Jensen_Enrichr-Unnamed_414
Caption: DMSO and shMfn1 TMZ cells, respectively, detected in three replicates per condition (Supplementary Dataset **S1**)  Supplementary Dataset S1
Genes (11): ACTR1B, ANP32E, APOD, CD44, GLRX5, HSPD1, HYAL1, MAP4, MAT2A, NEDD4, PEBP1

Column: 41598_2024_51427_MOESM2_ESM.xlsx-4_shScrDMSO_Jensen_Enrichr-Unnamed_415
Caption: DMSO and shMfn1 TMZ cells, respectively, detected in three replicates per condition (Supplementary Dataset **S1**)  Supplementary Dataset S1
Genes (11): ARSB, ASL, ATP6AP2, GRB2, HNRNPA2B1, MAT2A, NUDCD2, OXCT1, PVR, RAB7A, SDF4

Column: 41598_2024_51427_MOESM2_ESM.xlsx-4_shScrDMSO_Jensen_Enrichr-Unnamed_416
Caption: DMSO and shMfn1 TMZ cells, respectively, detected in three replicates per condition (Supplementary Dataset **S1**)  Supplementary Dataset S1
Genes (11): APOE, CD63, HYAL1, NARS1, NCAM1, OXCT1, PHGDH, RPS20, RPS3A, SPTBN1, TCEA1

Column: 41598_2024_51427_MOESM2_ESM.xlsx-4_shScrDMSO_Jensen_Enrichr-Unnamed_417
Caption: DMSO and shMfn1 TMZ cells, respectively, detected in three replicates per condition (Supplementary Dataset **S1**)  Supplementary Dataset S1
Genes (11): CALR, CTSA, EFTUD2, HDGF, MAP4, NCAM1, QSOX1, RRM2, SDF4, SFPQ, STX12

Column: 41598_2024_51427_MOESM2_ESM.xlsx-4_shScrDMSO_Jensen_Enrichr-Unnamed_418
Caption: DMSO and shMfn1 TMZ cells, respectively, detected in three replicates per condition (Supplementary Dataset **S1**)  Supplementary Dataset S1
Genes (11): ANP32B, ARSB, CD81, CSTB, DCT, KHSRP, LAMB2, PHGDH, RAC1, RRM2, VAT1

Column: 41598_2024_51427_MOESM2_ESM.xlsx-4_shScrDMSO_Jensen_Enrichr-Unnamed_419
Caption: DMSO and shMfn1 TMZ cells, respectively, detected in three replicates per condition (Supplementary Dataset **S1**)  Supplementary Dataset S1
Genes (11): CALM1, EEF1D, GNG12, KIF5B, LAMB1, LAMB2, PCNA, PEBP1, QSOX1, SPTAN1, SPTBN1

Column: 41598_2024_51427_MOESM2_ESM.xlsx-4_shScrDMSO_Jensen_Enrichr-Unnamed_420
Caption: DMSO and shMfn1 TMZ cells, respectively, detected in three replicates per condition (Supplementary Dataset **S1**)  Supplementary Dataset S1
Genes (11): AHCY, ARHGDIA, ATP6V1B2, CTSA, CTSD, ITM2B, LAMB1, MANF, PVR, RAC1, SOD1

Column: 41598_2024_51427_MOESM2_ESM.xlsx-4_shScrDMSO_Jensen_Enrichr-Unnamed_421
Caption: DMSO and shMfn1 TMZ cells, respectively, detected in three replicates per condition (Supplementary Dataset **S1**)  Supplementary Dataset S1
Genes (11): AIMP1, ARHGDIB, CLIC1, CRIP2, ECM1, GALNS, MYH9, NARS1, SOD1, SPTAN1, VAT1

Column: 41598_2024_51427_MOESM2_ESM.xlsx-4_shScrDMSO_Jensen_Enrichr-Unnamed_422
Caption: DMSO and shMfn1 TMZ cells, respectively, detected in three replicates per condition (Supplementary Dataset **S1**)  Supplementary Dataset S1
Genes (11): CLIC4, CST6, CTSC, CTSD, EFTUD2, FAM3C, GALNS, GNG12, PFDN2, RPS26, XPNPEP1
